Paper: PMC3117626
Gene lists read by software from the paper's tables and supplementary files (Rummagene). Names were converted to human gene symbols, whatever the organism studied; row order is not kept.

Column: bcbcr-1-2011-105.nxml--Antigen
Caption: Ventana Discovery XT autostainer (Ventana, Tucson, AZ). Information on primary antibodies is provided in **Table 2**  Primary antibodies used for immunohistochemistryCD3CD8CD4FOXP3CD25TIA1CD20CD68
Genes (5): CD4, CD8A, TIA1, FOXP3, CD68
